Paper: PMC12607181
Source: Rummagene, which extracts columns of genes from supplementary tables. Genes are given as human symbols even where the study used another organism, and not in the table's order.

Column: 12866_2025_4491_MOESM1_ESM.pdf-7-Standard_name
Genes (7): DBF4 DCLRE1A MSC NSL1 POLR1C PWP1 TAF4

Column: 12866_2025_4491_MOESM1_ESM.pdf-9-GPI2
Genes (5): ARF1 CDC37 GPT RAD21 VPS51
